Paper: PMC10141529 (part 1 of 2)
Gene lists read by software from the paper's tables and supplementary files (Rummagene). Names were converted to human gene symbols, whatever the organism studied; row order is not kept.

Column: mmc2.xlsx-CAF_vs_CAF_O_DESeq2_7markers-gene_id; mmc2.xlsx-CAF_vs_CAF_O_DESeq2_7markers-gene_name; mmc2.xlsx-NF_CAF_DESeq2-gene_id; mmc2.xlsx-NF_CAF_DESeq2-gene_name; mmc2.xlsx-NF_vs_NF_O_DESeq2-gene_id; and 9 more
Caption: Supplementary Table 2
Genes (7): KRT8, CDH1, THY1, EPCAM, VIM, DCN, COL3A1

Column: mmc6.xlsx-CAF_vs_CAFo_DESeq2_marker_f-gene_id; mmc6.xlsx-CAF_vs_CAFo_DESeq2_marker_f-gene_name
Caption: Supplementary Table 6
Genes (56): BMP2, SMAD3, MMP2, LTBP3, SMAD2, BMP5, SPARC, EPHB2, THBS2, TGFBR2, COXFA4L2, INHBA, TAGLN, PDGFA, CKS2, MT2A, COL1A1, MMP9, LTBP1, GJB2, COL1A2, UBE2C, BHLHE40, MMP3, CTHRC1, CXCL1, ACTA2, DCN, COL3A1, TGFB2, TGFBI, EPYC, SMAD4, MMP13, LUM, RGS5, PCLAF, TGFB3, MMP1, THY1, TGFB1, LTBP2, S100A4, BIRC5, WNT5A, TGFBR1, SFRP4, CCN2, FRZB, COL14A1, PTTG1, POSTN, LTBP4, ACTG2, CXCL8, ITGA2

Column: mmc6.xlsx-NF_vs_NF_O_marker_f-gene_id; mmc6.xlsx-NF_vs_NF_O_marker_f-gene_name; mmc6.xlsx-NF_vs_CAF_DESeq2_marker_f_genes-gene_id; mmc6.xlsx-NF_vs_CAF_DESeq2_marker_f_genes-gene_name; mmc6.xlsx-NF_O_vs_CAF_O_DESeq2_marker-gene_id; and 1 more
Caption: Supplementary Table 6
Genes (30): UBE2C, RGS5, TAGLN, COXFA4L2, SFRP4, MMP3, PTTG1, POSTN, ACTA2, FRZB, CXCL1, ACTG2, GJB2, EPYC, PCLAF, CXCL8, CTHRC1, THY1, COL3A1, WNT5A, COL1A1, BMP2, MT2A, DCN, MMP1, BIRC5, BMP5, MMP13, THBS2, COL1A2

Column: mmc7.xlsx-DEG_marker_genes_Qian-gene_name; mmc7.xlsx-expr_values_marker_genes_Qian-gene_name
Caption: Supplementary Table 7
Genes (137): ST6GALNAC1, NPDC1, SMIM24, TACSTD2, STC1, CD320, SELENBP1, CA7, MS4A12, FKBP1A, TXN, DES, ENG, MT1G, VWF, IGFBP6, COL1A2, CD59, TSPAN8, NQO1, EMP1, CAV1, DEFB1, SLC26A3, GSN, EIF1, CA4, SELE, CLDN4, PLAC8, SFRP2, SRI, TAGLN, PLVAP, COMP, KRT16, RPLP1, MGLL, SPARC, COL3A1, ADAMDEC1, CFD, CA1, CLCA1, GNG11, PSCA, PIGR, UBC, GUCA2B, CEACAM7, ESM1, SOCS3, FXYD3, CALD1, PRAP1, ACKR1, GPRC5A, GSTP1, MFAP5, LGALS3, FAM3D, VIM, CXCL14, GJA4, ETHE1, MMP11, IER2, RPL10, COL1A1, IGFBP7, RBP7, EPCAM, TIMP3, KRT8, PHLDA2, SLPI, AQP1, SFRP4, S100A10, SPINK5, IFI27, AGR2, ZG16, MMP7, CD36, C1QTNF3, MUC13, S100A16, CD93, SLC26A2, SPRY1, SERPINE2, ITLN1, SPINK4, CLDN5, ASPN, RETNLB, APLN, CCL11, PNRC1, MYL9, CKB, PERP, S100A2, ACTA2, LGALS4, RAMP2, GPR15LG, DCN, TMEM54, KRT18, ITM2C, FCGBP, CLCA4, INSR, CA2, RAMP3, GUCA2A, HLA-B, TPM2, HSPG2, EGFL7, REG4, MGP, KRT19, ANGPT2, G0S2, PHGR1, S100P, LUM, ACTG2, HLA-A, FN1, HYAL2, FABP4, NHERF2, COL6A2

Column: mmc4.xlsx-CAF_O_vs_CAF_DESeq2_allde_genes-gene_id; mmc4.xlsx-CAF_vs_NF_DESeq2_allde_genes-gene_id; mmc4.xlsx-NF_O_vs_NF_DESeq2_all_genes-gene_id; mmc4.xlsx-CAF_O_vs_NF_O_DESeq2-gene_id
Caption: Supplementary Table 4
Genes (215): VEGFD, CXCL14, PBK, MAMDC2, TCIM, ADAMDEC1, AIF1L, JPH2, EGFL6, P4HA3, LOC102724428, FXYD1, ZNF365, CPXM2, CACNA1H, GASK1A, CCDC184, HMMR, CORO2B, FAM107A, SIK1, CDCP1, IL32, IGFBP2, BAMBI, IL27RA, LPAR3, GGT5, CRMP1, SHROOM4, BCAM, CX3CL1, TFAP2C, CYP2S1, TNFSF10, ADAMTS14, PLXDC1, MYO7B, PPP1R1B, CHDH, BACE2, CD1D, TAFA5, ANK2, CHST1, CCN4, SLC6A6, MSX2, CDHR1, SLC27A6, FRMPD3, SYT14, MCTP2, SEPTIN4, LNX2, MYBL2, SEMA5A, TMEM158, PODNL1, SLC43A2, BATF3, ELOVL2, PCLAF, LDB2, ICAM1, SGCG, TRIM31, PLIN4, SLC1A7, ARHGAP26, FILIP1L, PLPP4, SHROOM2, F3, TNFSF13B, TNFSF15, PLPPR4, LLGL2, HLA-F, RAB27B, DPT, CP, C3, IL19, HEPH, SPTBN4, CLIC2, C7, CENPW, WNT2, OMG, C3orf80, TK1, RASD1, ASPHD1, SEMA3D, SDK2, CNGA3, PRELP, TRIL, DMKN, DAAM2, TAGLN, EPHA4, PTPN3, ACP5, MOB3B, NOG, IGSF10, HSD17B6, SLC39A8, MMP15, KLHL41, AMPH, PBX3, UGCG, C4B, INHBA, IL7R, CCL2, C1QTNF3, POSTN, NPTX2, PIMREG, CSMD2, COL23A1, AFAP1L2, GALNT18, CAP2, ADAMTS12, RSPO3, LRRC17, LZTS1, CHI3L1, DIAPH3, LSAMP, SLC12A8, SLC40A1, NALF1, KCNS3, LAMA1, RNF152, ADGRE2, MX2, FLI1, PPM1L, KCNJ12, PDLIM3, FLT1, HSD11B2, FYB1, SYNPO, IL6, ACKR4, KRT17, OASL, VCAM1, ABCC9, ITGB2, PLA2G5, JCAD, CRYM, PID1, EGR2, ANXA8L1, CREB5, ITGA11, SLC24A3, PALM, CNTN4, NEFL, SPECC1, DIO2, SAMD12, AKAP19, MCAM, IP6K3, NTM, NEDD9, RGCC, INSYN2A, CCL7, ADRB3, SERPINA3, FMN2, AADACL2, GPR63, HSPB6, SOCS3, FMN1, VAT1L, TNFRSF21, NHS, PECAM1, FCMR, FHL2, APBA2, P2RY1, WNT5A, NPR3, MSLN, NFE2L3, MAN1C1, TMEM35A, CD14, ALPK2, CNTNAP3, IGF2, TM4SF1, SLC7A8, NUAK2, MDFI, WWC1, PARM1, CD200

Column: mmc4.xlsx-CAF_O_vs_CAF_DESeq2_allde_genes-gene_name; mmc4.xlsx-CAF_vs_NF_DESeq2_allde_genes-gene_name; mmc4.xlsx-NF_O_vs_NF_DESeq2_all_genes-gene_name; mmc4.xlsx-CAF_O_vs_NF_O_DESeq2-gene_name
Caption: Supplementary Table 4
Genes (215): IL27RA, AADACL2, SEMA3D, LNX2, BCAM, SLC12A8, TM4SF1, SLC40A1, SPTBN4, ADAMTS14, SLC43A2, F3, HMMR, SLC27A6, ZNF365, NEDD9, PBK, PLA2G5, KCNJ12, PLPPR4, RSPO3, SHROOM2, IL32, PLPP4, TRIM31, FILIP1L, TFAP2C, NPR3, CXCL14, SLC24A3, CLIC2, HSPB6, IGF2, MAMDC2, CDCP1, DMKN, C4B, MCAM, PLIN4, NEFL, CACNA1H, APBA2, TAGLN, CYP2S1, PPM1L, SPECC1, INSYN2A, TCIM, FHL2, PPP1R1B, ADAMTS12, TNFRSF21, MSX2, TAFA5, LLGL2, SLC39A8, DIO2, DPT, MSLN, IGSF10, CD200, GGT5, SHROOM4, CREB5, INHBA, PRELP, AIF1L, CNTN4, WWC1, EGR2, TNFSF15, CSMD2, PBX3, ADGRE2, RNF152, ITGB2, GPR63, ARHGAP26, P2RY1, SERPINA3, AKAP19, FRMPD3, OMG, ACP5, HLA-F, IL7R, ICAM1, UGCG, CHDH, NALF1, GASK1A, PTPN3, CPXM2, LZTS1, PIMREG, FMN2, LAMA1, BATF3, TNFSF10, NHS, COL23A1, CCL2, CHI3L1, KCNS3, P4HA3, ADRB3, TNFSF13B, NUAK2, TMEM35A, AFAP1L2, CHN2, JCAD, IGFBP2, CCL7, SIK1, KRT17, HSD11B2, CCDC184, PODNL1, PID1, PLXDC1, IL19, CENPW, WNT5A, NPTX2, HEPH, FAM107A, LRRC17, SEMA5A, EPHA4, C1QTNF3, PDLIM3, CP, LSAMP, CRYM, MX2, RGCC, VCAM1, ADAMDEC1, POSTN, VEGFD, MAN1C1, VAT1L, MCTP2, BACE2, WNT2, C7, CNGA3, FXYD1, ACKR4, HSD17B6, LPAR3, KLHL41, PECAM1, ABCC9, CCN4, ITGA11, ELOVL2, ASPHD1, TK1, ANK2, TMEM158, CRMP1, CHST1, SLC7A8, PCLAF, OASL, RASD1, FLT1, FMN1, CORO2B, ALPK2, SOCS3, TRIL, RAB27B, AMPH, C3, CAP2, MMP15, GALNT18, ARHGAP42, NOG, FLI1, NFE2L3, BAMBI, SDK2, SLC1A7, CNTNAP3, EGFL6, MYO7B, SYT14, IL6, DAAM2, MOB3B, SAMD12, C3orf80, MYBL2, IP6K3, NTM, PALM, FCMR, JPH2, LDB2, ANXA8L1, SYNPO, CX3CL1, PARM1, CD14, SLC6A6, FYB1, CD1D, CDHR1, DIAPH3, SGCG, MDFI

Column: mmc4.xlsx-Induced_genes_upon_coculture-Gene_Name
Caption: Supplementary Table 4
Genes (18): FMN2, ITGB2, TNFSF10, SOCS3, IL6, UGCG, ICAM1, CXCL14, CD1D, C4B, IL32, DIAPH3, ACP5, OASL, PARM1, SEPTIN4, SLC39A8, C3

Column: mmc5.xlsx-Omin_vs_ENAS_DESeq2_marker-gene_id; mmc5.xlsx-Omin_vs_ENAS_DESeq2_marker-gene_name; mmc5.xlsx-O_NF_vs_ENAS_DESeq2_marker_org-gene_id; mmc5.xlsx-O_NF_vs_ENAS_DESeq2_marker_org-gene_name; mmc5.xlsx-O_CAF_vs_ENAS_DESeq2_marker-gene_id; and 1 more
Caption: Supplementary Table 5
Genes (46): CDK6, SPINK1, LGR5, GUCA2B, RNF43, MUC2, ZEB1, EZH2, VIL1, REG4, AGR2, SLC26A3, CDH1, SPDEF, KRT20, TFF3, PTPRO, HACD3, HPGDS, METTL3, FABP1, CLDN7, CFTR, CEACAM1, TFF2, MKI67, SOX9, ASCL2, CDCA7, GPX2, SNAI1, PTGS1, OLFM4, TWIST1, DNMT3A, ID3, SPINK4, CD44, ID1, STMN1, RGMB, PROM1, PCNA, MUC1, TFF1, MLLT10

Column: mmc1.xlsx-CAF_vs_NF_sig_proteins-name
Caption: Supplementary Table 1
Genes (233): CORO7, BKGD, STIM1, MRPL57, CCND3, JCAD, PRRC2B, COL14A1, GIGYF2, STX7, SPG21, H6PD, FARP1, TGM2, COL3A1, RBP1, HLA-B, WLS, CCN2, MYLK, MCM2, RBMS3, IQSEC1, PUDP, TNS1, ADA, BIN1, NFIX, DCN, BCL2L1, BCL2L13, BCAR1, AKR1C1, ISLR, MTMR2, IL18, DPP7, CARMIL1, CYB5R2, FABP3, GALNT7, HGF, H1-1, TYMS, ADIRF, ALDH1A3, CEMIP2, CAVIN2, CAP2, CCDC80, NRP2, SMIM8, GREM1, GNAI1, GBP2, VAT1L, HSPA12A, TRIM5, AK5, RAC2, VPS52, CRIM1, MPDU1, NES, IGFBP5, NEFM, AKR1D1, MEIS1, ACTA2, LMCD1, MBP, PANK4, PHC3, KHDRBS3, PNKP, RALGPS2, CTHRC1, DHFR, CES1, MCM6, YME1L1, CBS, ITGA3, NECTIN2, LUM, CRYAB, NDUFAF4, BACC1, CSRP2, PI4K2A, SLC2A1, PTGS1, SCAMP2, PBX1, HSD11B1, AKR1C2, TOX, TCIRG1, PON2, DYNC2H1, SELENBP1, RNASEH2C, PPP3CB, DICER1, GOLGA1, ASS1, ERAP2, NT5DC2, COQ3, HFE, VCAM1, HYI, MAP4K3, WNT5A, HMGA2, ISY1, INTS7, LOXL2, ITGA2, FTSJ1, FBP1, AXL, SORT1, ATP6V0A1, REXO4, PARP14, PTN, UGDH, MAPK15, YRDC, PRUNE2, TFPI2, ABHD11, SUPV3L1, NUPR1, SVIL, ADH1B, PPL, PTX3, MOCOS, HLA-C, TRPV2, KLHDC4, EEF2K, DCTPP1, SNX21, POR, MAOA, ANO10, CTIF, PCK2, SVEP1, TNXB, TRPA1, TIMP2, FOCAD, CDC42EP4, NEFL, CPA4, AKR1C3, SERPINE2, CD248, MAP2, TMT1A, RND3, LDLR, UBR2, FBLN2, PCDH7, GDF15, HMOX1, CASK, STEAP3, FAT1, AVL9, HTRA1, DHX57, AFAP1, GPD1L, PDCD4, DUT, QPRT, PALLD, SLC7A2, ARHGEF17, MBOAT7, CYGB, TNC, CRABP2, THBS1, CLU, C12orf43, DPP4, SH3BP4, ATP2C1, CXCL12, NF1, SLC25A4, GAA, F3, COL16A1, PPME1, GNA13, HSPB6, SIPA1L1, TRIM47, CEMIP, UBXN7, LYRM2, HMGN3, B3GAT3, SAP30, EPHA2, CCN1, SH3BP1, PBXIP1, EPB41L3, CFD, TBC1D10A, BAIAP2, LYPLA2, LRRC41, SH3D19, NFIA, MRPS11, LIN7A, NUDT11, ICAM1, PBX3, GPC1, MAGT1, EXOC3, KDSR

Column: mmc1.xlsx-CAF_vs_NF_sig_proteins-Gene_names
Caption: Supplementary Table 1
Genes (229): RND3, SH3D19, LMCD1, DCN, RNASEH2C, GALNT7, MTMR2, PARP14, MBOAT7, GDF15, CRYAB, COL14A1, NDUFAF4, EXOC3, LOXL2, TYMS, NUDT11, HMOX1, TRIM47, CASK, JCAD, DHFR, ADA, AXL, CAP2, PTN, NUPR1, TNC, PI4K2A, MCM6, SH3BP4, SERPINE2, ABHD11, CRABP2, UBR2, GBP2, PANK4, PTGS1, CD248, GNA13, YME1L1, ADIRF, VPS52, TGM2, GPD1L, NEFM, FTSJ1, TOX, PON2, CTHRC1, CORO7, HSD11B1, SLC2A1, TRPV2, DUT, FOCAD, AK5, GREM1, PBXIP1, RAC2, ATP6V0A1, CTIF, MCM2, F3, HSPB6, SVIL, ISLR, CEMIP, WNT5A, HSPA12A, H6PD, CSRP2, ARHGEF17, H1-1, ATP2C1, SLC7A2, ITGA2, FAT1, ASS1, CARMIL1, SH3BP1, WLS, SELENBP1, CXCL12, HLA-B, SIPA1L1, MAPK15, ANO10, HLA-C, YRDC, IQSEC1, SORT1, CFD, PPL, GNAI1, SVEP1, BCL2L1, LUM, UGDH, COQ3, AKR1C2, TNXB, DICER1, PUDP, LIN7A, LYPLA2, SMIM8, HFE, STEAP3, SNX21, MRPL57, BAIAP2, CAVIN2, PCK2, EPB41L3, MPDU1, LRRC41, AFAP1, VCAM1, MRPS11, GOLGA1, NECTIN2, NF1, PBX3, SAP30, HMGN3, PBX1, BCL2L13, NEFL, EPHA2, COL16A1, PRRC2B, NT5DC2, MAP4K3, PCDH7, CEMIP2, MYLK, PPME1, LDLR, CRIM1, IGFBP5, PTX3, MAGT1, CYB5R2, TNS1, AKR1D1, FBP1, INTS7, DCTPP1, NES, THBS1, PNKP, KHDRBS3, IL18, TRIM5, LYRM2, DYNC2H1, RBP1, CBS, UBXN7, HMGA2, GIGYF2, PDCD4, B3GAT3, MOCOS, ITGA3, SUPV3L1, MAOA, HYI, ERAP2, ISY1, AVL9, HGF, POR, NFIX, ACTA2, PPP3CB, SPG21, ALDH1A3, STIM1, DPP4, CLU, TRPA1, FBLN2, AKR1C1, MAP2, TBC1D10A, BCAR1, TCIRG1, HTRA1, NRP2, PHC3, COL3A1, FARP1, GAA, PALLD, NFIA, GPC1, REXO4, QPRT, TIMP2, KDSR, PRUNE2, ICAM1, STX7, TMT1A, SLC25A4, FABP3, DHX57, CYGB, EEF2K, TFPI2, CCDC80, SCAMP2, KLHDC4, VAT1L, CCN2, MBP, RBMS3, BIN1, C12orf43, CCND3, DPP7, CES1, CPA4, CDC42EP4, RALGPS2, AKR1C3, CCN1

Column: mmc3.xlsx-Omin_vs_ENAS_DESeq2_allde_genes-gene_id; mmc3.xlsx-O_NF_vs_ENAS_DESeq2_allde_genes-gene_id; mmc3.xlsx-O_CAF_vs_ENAS_DESeq2_allde_gene-gene_id
Caption: Supplementary Table 3
Genes (1437): PTGDS, NKPD1, NFE2, SLC45A1, SCN4A, FAM163B, IL17D, PLXDC2, SLC9A3, TMEM176B, MUC16, SOX6, AMIGO3, TNFSF13, ALDH1A3, CD177, PROS1, BATF2, KLRG2, MFAP4, CXCL2, SYT8, SULT2B1, SPTB, CORO6, TRIM40, DNAH12, CHD9NB, DKK4, LGALS9, ETS2, TPPP, SEMA6D, CHD3, RUMY4, CRIP1, TMEM238L, KCNT1, TMEM150B, MEX3A, LPAR1, ANKRD45, SLC51B, COL6A2, ACE2, BTNL3, AADAC, CLMB, RUNDC3B, STXBP1, PDE3A, SLC6A4, DAO, CCDC74B, EDN2, GLRA2, TFEC, AKR1C1, ATP10B, ALPG, GPA33, TMEM92, DENND3, PALM3, SERPINA1, ZCCHC12, LAMA1, SLC44A4, TMIGD1, PCP4L1, JPH2, NXPE4, PADI2, TNFSF9, SLCO1B3, PMEPA1, DLG4, BMP1, MGAT3, TINCR, XPNPEP2, SUGCT, SRPX, SLC26A2, YPEL1, TCN1, GPRIN3, ADM5, SEMA3B, PXDC1, FOSL2, H2BC4, BUB1, TFPI, NR1H4, TREH, KIAA2012, PIK3AP1, SIDT1, RHCG, HSD11B2, HLA-DOB, CLIC3, GJB3, COL15A1, FBXO43, DPYSL3, MUC4, SCARA3, PDGFC, NQO2, FBXO27, ZDHHC11B, TOP2A, ASPRV1, SPINK1, TMEM265, CFTR, PSORS1C1, GGT1, VSIR, WNT11, COL6A3, ITGB4, CD55, ATP1B2, SLC29A4, PDZK1IP1, TP53INP2, EYS, VANGL2, SACK1E, SYT11, EGR2, TTBK1, PDGFRA, UGT2B10, BTNL8, CST7, KLC3, TRPM8, ARHGEF4, CCDC88B, BEX5, SCARF1, HCN1, NTRK2, FGF23, PRDX5, MFAP2, APOL3, EPS8L1, SH3GL2, CDA, KRT5, CCDC148, TRABD2A, COL1A2, FGF18, REG3A, SPOCD1, MAT1A, VSNL1, SFTA2, CBLN3, PDE6A, XCR1, PHGDH, BSN, XAF1, C2, TSPAN1, KRT74, CLIP4, PLB1, FREM1, UNC13C, TTC39A, TRPM6, TMC5, KLHDC7A, APC2, LRRC70, GJB4, PRSS35, CAPN9, SLC6A19, NXPE2, VENTX, SEC14L4, SLC15A3, DSCC1, MYBPC1, BCL3, CCR1, TEAD2, CSMD2, PPP2R2C, TENT5B, MAP1A, PDZRN3, TUBB2B, C3orf85, NRAP, CEACAM7, SVOPL, GPC3, MYO1A, ISG20, NAV3, XKRX, H1-10, CALY, KPNA7, RASGRP3, AKAP12, PLA2G2A, PTK6, TMEM236, LYPD8, TCF19, IL2RG, ZCCHC18, TLR3, FRMD1, PDCD1, TLCD2, GUCA2A, TTC7B, BCL2, PTGFR, DSG3, RASAL1, FGD2, AHNAK2, SLCO3A1, SLC22A11, CDH13, SLC30A4, SLIT1, SLC2A5, UGT2B7, CD38, CR2, EVI2B, CD248, INMT, HLA-DRB5, XRCC2, BCAS1, MUC20, C6orf15, HR, SLC6A12, SERPINA6, DUSP4, FYB2, SYNE3, C3, STARD9, EDN1, MNMIP1, RARB, PSIP1, FYB1, TMEM74B, RENBP, PGC, SNX10, DYNC1I1, MAB21L3, ARHGAP20, KLK15, CHGB, SAMD14, GPRC5C, RETNLB, GINS2, CPNE7, RAB7B, MMP14, DMRT2, LTF, MMP28, PLBD1, NGFR, PDE5A, DMBX1, KRT38, ADARB1, SLC10A5, LZTS3, GZMB, TMEM191C, KCTD16, CSMD3, SYNGR1, CKM, MAK, BCL2L15, KCND1, SPON1, TMPRSS5, PNLIPRP2, THBS2, NPTX2, MYL3, NANOS1, SIT1, TLE2, NHERF4, KRT6A, ALDH3A1, GBP4, RAB39B, MTMR11, GLT8D2, NOS2, ATP8B3, ACBD7, TFF3, FSCN1, ROS1, MAOB, PPP1R1B, IL1RAPL1, TIGD3, KCNK9, CARD16, KCNE4, SHC2, GRIK4, C11orf86, SEPTIN3, FOLR1, B3GALT5, PPP1R14A, DAAM2, CILP2, PAPPA, LARGE2, THY1, TM6SF2, PGM2L1, IL31RA, CHADL, FANCB, GDPD2, CYP1B1, CCDC85A, ATP12A, RAPGEF3, COL5A1, RNF112, HPGD, TP73, ANXA1, CAPG, ATOH1, TWIST2, TMEM213, PF4, GGT6, NR3C1, EGR1, PCK1, TM4SF20, NPTXR, SULT1A4, OXCT1, CCDC175, PRRT1B, FGB, SDCBP2, CDK5R1, ADAM22, SLC35D3, FRMD5, MSI1, DCN, HORMAD1, KCNN4, C2CD4A, ZNF775, SLC39A8, NRARP, MESP1, NDRG1, NXPE1, XG, LGR6, SCML2, LEFTY1, CDHR1, CYP3A4, MNS1, RIMS3, HSBP1L1, MPO, AOX1, SFN, ANKRD2, ADH4, CES1, PHLDB2, VSTM5, TMEM47, KLK12, SERPINA3, MXRA8, MYOM3, IRF9, CACNB4, AMN1, S100A4, CLMP, CXCL1, MAPT, LRRC36, COL28A1, ANGPT1, WFS1, OSBPL6, OLFM4, XKR9, RNF157, FRMPD3, LRRC26, SLC30A2, SAMD13, HYAL4, HPX, KRT16, PDZK1, SCML4, COXFA4L3, CALML3, TNFRSF6B, SPTSSB, SLC17A7, RASL10B, LHX1, TMBIM1, KCNK17, MTCL1, CLN3, MFAP3L, LDHD, PRF1, ALPP, GPT, HMGCS2, RTN4R, IGFN1, ST6GALNAC1, COL17A1, DHDH, SYN3, SLC26A3, PDGFA, ALS2CL, P2RY6, PKHD1, IL6R, CERS4, EFR3B, LY6G6C, MS4A8, OTUD7A, KRT17, FXYD2, BDKRB2, MALL, CALB1, MYL9, SYNM, PPP1R14C, GCNT4, DCBLD2, MUC17, CRB2, SLC38A5, FCGRT, CA6, HSPB1, NUPR1, SULT2A1, SPINK4, KCNK13, EFNA3, PTPRZ1, KRT7, TLR1, ALPI, KLHL13, KANSL1L, PLCL2, DBNDD1, FAM86B2, ITGA1, FAXC, FGF20, PGF, CAPN6, PCDHAC1, SLC16A10, TFEB, ABCG2, MATN2, ATP8A1, UGT1A1, DIO3, IL10RA, CD300C, NCAPH, KCNK10, GJA3, SLC3A1, RRAD, MAP6D1, FZD8, TACSTD2, MT1H, LRATD1, KRT23, ERVMER34-1, HMCN1, VNN1, ANK1, C19orf33, CDH16, ENTPD5, SLC7A4, CSPG5, CCDC170, PLCG2, VSIG2, IGFBPL1, PROM2, LRRC66, ABCA12, GPRIN2, TYMP, SCARA5, LAPTM5, LAMA4, CA2, TUBB2A, ARNT2, CEACAM1, PTPRU, TMEM37, TRNP1, GRM8, PCP4, DAB1, SMPD3, KIRREL1, ADH1C, ST3GAL5, C1QTNF5, IGFBP6, HSPB8, APOA1, CCN2, TEX19, CREG2, ZC3H11B, CLCN1, BCL6, GPR161, FAM114A1, TMEM253, RASA4B, TNMD, HLA-DMB, PRR11, CD302, STING1, CYP2C18, EPB41L1, TCN2, TGFBI, FRMD3, IFI6, CAPN3, TMOD2, CHRNA5, KLK11, ANOS1, DSCAM, ALDOB, PLA2G2F, PSCA, SLC7A9, SLAIN1, UTRN, SLC47A1, PCDHGA1, TM4SF4, PRICKLE2, NDRG2, ATP6V1C2, SLC14A2, S1PR4, UTS2, KLK3, CDC42EP5, SSUH2, FREM2, ZBTB7C, NUP210, TRIM31, NTN5, PRKACB, CES3, LRIG1, APLP1, CKB, ATOH8, RFESD, CA1, TRIM22, NBPF4, KYNU, HEPHL1, TMSB15B, TMEM221, ADIRF, VIM, AIFM3, PKDCC, GPR3, EMP1, SERPING1, MYO15B, FIBIN, KANK3, ANPEP, KLK7, SLFN11, DMBT1, CTSS, SOCS2, TIMP3, HES5, PRSS2, CTSE, TNNC2, NDP, PLEKHS1, DACT3, AMH, GDPD3, C9orf57, C1R, CMPK2, ZBTB47, PLAU, NR0B2, SIX1, CRIPTO, KIF12, KIAA0319, KCNC3, PRSS56, SMPDL3A, KLHL30, FOXN3, ZMYND15, CHRNA1, SYT17, APOL1, DNER, RASGRP1, REN, ADGRG7, NODAL, FAXDC2, ANKDD1B, GPR55, CST1, MACROH2A2, MFNG, EPHB6, CIDEB, BRINP2, LGALS3, ELFN2, REG4, TMCC3, MOGAT2, KNL1, TAF9B, DEPDC1, TNFRSF10C, PARP15, ALOX15B, LRRC61, SLCO2B1, UPK3A, CREB3L1, CDSN, AGR3, VWCE, SPMIP4, SCD5, ALDH1B1, CYP11A1, ABCB11, MYOF, PGCKA1, CEACAM6, NYNRIN, OTULINL, NT5M, VILL, MEP1B, CAMK1D, TSPAN5, AKR1B10, UMODL1, MANEAL, MRAS, COL3A1, THRB, GPRC5A, CTXND1, LRRC19, LRRC2, CCN6, PRICKLE1, DBNDD2, PLA2G4D, LGALS2, CYGB, WDCP, MELTF, KRT81, CENPH, ACOX2, LGR5, CHRD, ITGA6, SLC16A6, UGT2B15, ABCC11, NTSR1, S100P, ENTPD8, SLC51A, CNTD1, DGKA, IL1B, PITPNM3, MLXIPL, NLGN2, CFI, RAB3IL1, COX6B2, ANKRD40CL, PCDHB14, UNC13D, RIBC2, CAPN12, SLPI, DMKN, ITGAX, HOXA7, FGF9, SLC16A14, SMIM10L2B, EDNRB, SLC4A10, WFIKKN1, CD164L2, SNORC, ZNF563, RCN3, SERPINB2, UGT2B17, GYPC, CD22, PHGR1, FGF3, NPY4R, CA8, BICDL1, PIWIL2, MMP7, COL8A1, IFI16, CYP2C9, CFB, TRPM5, NINJ2, PDLIM7, ADRA2A, DHRS9, KIF5C, F13A1, ALDH1A2, FRMPD2, CYP4F12, CACNG4, ACER2, HEY2, FAM151A, RAD54L, ROGDI, LMO2, TMEM229B, IZUMO1R, CCDC9B, DAPK1, S1PR2, COL16A1, IFIT1, CYP3A7, C1orf105, ACSM3, FZD9, LMO4, SP4, S100A2, SELPLG, ARHGAP30, VRTN, RBM24, CLDN18, GCNT2, LUM, SCG5, LTBP2, SERPINA7, ACP3, CHP2, OR10H1, SLC30A3, RLBP1, ITPR2, CD24, PBLD, GPR37L1, TRANK1, VGF, SLC5A9, LRRC73, ISLR, ITGB3BP, MGAT5, SPAG8, VWA5B2, PIGR, PRAF2, CYP3A5, FOXD1, APOBEC1, PLLP, NOXO1, HPN, IL37, HSD3B7, FUT3, ISM1, MUC12, PAQR8, MCUB, ATP6V0A4, CENPI, KRT20, LIMS2, FADS6, WDR62, SLC13A2, UPK2, CKAP2L, APOBR, CD109, LUZP2, PTAFR, INPP4B, KRTAP3-1, KRT37, ABCC9, TMEM191B, GRK1, ASF1B, BDH2, ST3GAL4, C6orf141, ABCC2, PSTPIP2, ETV5, FRMD4A, CDKN2C, PI3, SYNE2, NFATC4, LY6D, ZBP1, DCXR, CREB3L3, ERP27, CLSPN, COL27A1, CD244, MSX1, CSTA, HSD17B2, WIPF3, DACT1, IGFBP5, MYBPHL, GATA2, CABP5, EVPLL, CASQ1, ZBTB38, SAMD9, CLCF1, ADGRF1, PTPRO, CD36, ITPKA, CDKN2B, GNA15, MYH14, MYH15, HDAC9, NEU4, XDH, IGFBP3, CDCA7, AREG, SULT1A1, MB, TERT, TRPV3, DNAAF9, PSMC3IP, TM4SF1, ZNF711, ESRRG, BRSK1, DPYSL2, UBE2L6, GRAMD1C, GAMT, LHFPL7, MGLL, SEC16B, FETUB, CEL, CASP1, C4BPA, S100A3, TMPRSS11E, ADAMTS9, EPHB1, GPER1, DOCK8, UCP2, PCYT1B, PRAP1, RNF182, CEACAM5, PDK4, HHLA2, ADAMTS15, PHEX, GBP2, ODAM, KRT4, NFAM1, EFNA2, TSPEAR, KLK1, FABP1, CDCA7L, SEMA4F, FBXL16, FSIP2, UPK3B, GNAS, PDE4C, ZNF219, ASTL, INHBA, GPRC5D, GPD1, ALDH3B1, CERKL, NDST1, PCOLCE, NOSTRIN, CXCL3, PTPRR, LMTK1, SFRP5, ADAMTSL4, CDHR2, DLL4, FGF22, TMEM252, ASB4, SLC1A4, SEMA5A, FLRT3, RDH5, ADAMTSL1, FEZF1, CLDN10, RAET1L, MUC5AC, KLF2, LCN2, UNC5CL, DYRK3, NRTN, EGR4, ADCY7, ALDH3B2, B3GNT8, GUCY1B1, SORCS1, LIPH, SLC39A5, CLIC5, RAB15, MAPK8IP1, LRRC32, SELENBP1, DAPK2, CORO2B, FGD3, FAM171B, KRT6B, KCNH6, CYP2W1, FAM47E, CASP10, ELOVL7, RCOR2, ISL2, PRR15L, PAQR4, EPSTI1, SPARC, PRR9, FAM131C, CEACAM8, ENO2, ANO7, KRT80, PLA2R1, RADIL, NIN, FRMPD1, COL1A1, ABTB3, FKBP5, FAM131B, LYPD3, TRIP6, BLVRA, PCSK1, SERPINB5, ST6GALNAC2, CNFN, BTN1A1, OLFM2, IFITM3, TFF1, CXCR3, AQP1, GBA3, CAVIN3, PADI1, GCNT3, DUSP5, RXRG, ATP2A3, RIMKLB, STYXL2, CPNE5, CIB2, FER1L6, SUSD3, CBR3, SULT1A2, CIDEC, SOCS3, FGF19, SPEG, PPP1R3G, TUBB3, KLK4, ADAMTS5, NME1-NME2, CEMIP, ENPEP, ADH6, ERN2, MDK, AKAP19, VSTM2L, KLHL34, PGBD5, LOC102723996, NUSAP1, FABP2, SAMD9L, TNNC1, CAPN14, CAMK2N2, CHI3L1, SLC28A3, MMP19, SLC16A5, SLC44A5, INHBB, ATP1B1, SSC5D, BRICD5, OAS2, NPY4R2, TEKT5, CASP5, KCNMA1, SCEL, MEGF6, TSPOAP1, EFCAB5, C1S, NRCAM, MYO7B, POLN, LAMB3, AK4, BMP6, EGFL6, ATP1A3, C4BPB, GPR87, KCNJ3, GAST, SMOC2, CADM1, PKD1L1, TCEA3, KNG1, SACK1A, LIPC, KIF15, IFITM2, EFNB3, SLC16A3, C20orf202, TPPP3, ADAMTS2, SNCG, SLC17A4, RCAN2, TFAP2C, RELN, LAMA3, MMP2, ZNF69, SYTL5, HLA-DRB1, ADGB, CYBB, SNX22, LCP1, FOXD2, SECTM1, FNDC10, GUCA2B, PCSK7, SFTPA2, CITED2, TGM3, CRYBG2, ATOSB, AGXT, NAB2, PTPRH, ANXA8L1, UGT1A7, SLC6A14, VASH1, C15orf62, REEP2, RNF186, FBLN1, TMEM179, CORO1A, TFF2, SNAI3, ZBED2, CWH43, GPR15LG, C1QTNF12, APLN, SLC39A2, MGP, SPDEF, PRSS1, LOXL4, PRSS33, ID4, MUC5B, NEIL3, AKR1C2, ARMH4, MAGEA4, MYCN, SMIM5, CCDC188, ZNF618, CECR2, PTP4A3, IGDCC4, L1TD1, CBLN1, VAV3, RIN3, FOXN1, RTP4, MILR1, CLDN2, MYOM1, SERPINB8, AQP8, GABRA2, CDKN2D, DQX1, CNGA1, CD44, LTK, IL1RN, CTCFL, CARD6, NRGN, CYP4F2, ALDH1L1, CBLC, CACNA2D4, TBKBP1, ANXA2, SPON2, REPS2, PKLR, ZNF385A, KDM4F, GAD1, BEND7, RBP2, NTS, SNCAIP, OIP5, DSC2, SLC6A9, PGAP1, NWD1, TMEM140, UGT2A3, DLX3, BCO1, JADE2, ID2, DLX2, COL11A2, SLC52A1, TCF21, ALOX5, EME1, MSLN, AXDND1, SPNS3, NEURL1, TRHDE, SMPD1, BCAM, IL3RA, PCDHAC2, CHAF1B, PLAC8, FAM3D, RUMY1, JAML, COLGALT2, TRIM7, LCN12, DPT, MAPK11, LHX4, KRT84, BAIAP3, DKK1, DACT2, CACNA1C, GPR63, GLP2R, RAB38, GPR137C, ERCC6L, PHACTR3, KRT78, DSG4, DAB2, TREML2, BRIP1, FXYD3, RTL5, ST18, L1CAM, ARID3A, SKA3, ZNF488, SLC13A3, RGMB, PAX6, CATSPERB, ITGB7, WDR54, KLK13, DEFB1, RHBDL2, SYNPO, IFITM1, ZNF750, MYBL1, KIF11, LGALS9C, ETV7, AGT, SPTLC3, TMEM54, TGM2, STMN1, IL1R2, NPB, ZNF185, EDN3, AURKB, ACVRL1, TNFSF15, PSAPL1, DPY19L1, WDFY4, MUC1, HTR4, PTTG1, ABLIM3, NREP, MUC13, SLC25A34, ARL14, SPMIP6, CYP2B6, POU2AF3, RNF39, TFR2, PEG10, BHLHA9, PON3, SDR16C5, LDLRAD4, TBC1D10C, PLPP1, IL12A, NOX1, FUT6, ZNF467, MALRD1, SULT1B1, S100A9, FBXO2, FBXW10B, KRT86, CCDC60, ADGRF4, EREG, GREM1, GPRC5B, LGALS9B, FBLN7, NAALADL1, VGLL1, NRIP3, MDFI, CPN1, C1orf54, LANCL3, MXRA5, EHF, SARDH, PLAAT4, INPP5J, GPAT3, GAL, AKAP4, NEB, CLGN, CDHR5, LAMP3, BMP8B, PTPRN2, PNPLA1, HMOX1, CLCA2, PIK3IP1, GABBR1, SBSN, DDX60, KLK10, TMEM151A, NCF2, FAM178B, HES2, DIRAS3, SYNC, TIE1, ICAM5, PMFBP1, GPR78, MCOLN3, PLA2G7, ABCA1, FABP3, TMEM176A, SLC23A1, CYSRT1, CCNE2, CHN1
